Paper: PMC9331234
Gene lists read by software from the paper's tables and supplementary files (Rummagene). Names were converted to human gene symbols, whatever the organism studied; row order is not kept.

Column: jpm-12-01196.nxml--MMPs
Caption: Sex-related differences in MMPs in patients affected by CNS disorders are summarized in **Table 4**  Sex-related differences in matrix metalloproteinase (MMP) levels in different conditions of the central nervous systemMMP-1MS and neurological controlsMMP-3EpilepsyICHMMP-9MMP-10MS
Genes (5): COL4A2 MMP10 MMP3 MMP9 MTR
